Paper: PMC12148895
Source: Rummagene, which extracts columns of genes from supplementary tables. Genes are given as human symbols even where the study used another organism, and not in the table's order.

Column: Table3.xlsx-Sheet1-Unnamed_0
Genes (7): BATF, BTG2, CFB, EIF4E3, PGK1, TANK, TNFRSF18
